Paper: PMC4885909
Gene lists read by software from the paper's tables and supplementary files (Rummagene). Names were converted to human gene symbols, whatever the organism studied; row order is not kept.

Column: mv-v22-536.nxml--Gene_name
Caption: expression of target genes were normalized to ACTB expression. Primer sequences are listed in **Table 1**  Primer sequences used in real-time PCROct-4(POU5F1)NANOGPAX6SOX2LHX2RAXCHX10 (VSX2)SIX3SIX6MITFATOH7BRN3B(POU4F2)iSlet1HOXB4AFPACTB
Genes (14): ACTB AFP ATOH7 HOXB4 LHX2 MITF NANOG PAX6 POU4F2 POU5F1 RAX SIX3 SIX6 SOX2
